Paper: PMC7200153 (part 1 of 2)
Gene lists read by software from the paper's tables and supplementary files (Rummagene). Names were converted to human gene symbols, whatever the organism studied; row order is not kept.

Column: elife-55692-fig5-data4.xlsx-Feuil1-ensembl_gene_id; elife-55692-fig5-data4.xlsx-Feuil1-hgnc_symbol
Caption: Differentially expressed genes in hk-MTB stimulated macrophages upon PZA treatment.FDR < 0.05
Genes (737): RPS8 ITPR2 NDUFS2 DUSP23 UBE4B RPS29 CREG1 CTDSP2 RHOG ENC1 SLC7A8 DUSP3 AHNAK2 SLC2A3 CCDC28A NDUFB11 RPS6KA3 B3GALT4 LITAF RBMX SMC1A SYNJ2 CHST2 ATF7 HSD17B10 ATP5MC2 IER5 FPGS CDIPT CTSH FGD4 THOC3 KIF2A AKR7A2 EAF1 LAMTOR4 VMA22 IBTK ILF3 ARRDC2 SELENOW DOCK5 RPS15 CCR7 SPOCD1 ASCC3 ZNF770 YIF1B RASSF5 PCM1 PHF1 PPFIBP1 NSMCE1 SRP68 MS4A7 DNPH1 SAT1 PIK3C2B MRAS FGD6 UNC119 CD52 TST GADD45G KYNU ACAP1 FYB1 C1QA IQCE TMEM258 NUP155 TMEM144 ANAPC11 WIPI1 ADGRE3 ZC3HAV1 COPS9 THAP11 DEDD2 GSTP1 PTAFR PLSCR1 PRSS21 CIPC SLFN11 CCNG2 YPEL3 CYTL1 NDFIP1 ARLN IDO1 ATOX1 SERPINB1 HEATR1 CIB1 PRKCA MAML2 HLA-C LRRFIP1 MEF2A MRPL43 CD300LF PRMT2 RBM19 PRR13 ZNF398 SYNCRIP CCL23 NAMPT IPO7 INKA2 LRP8 MAP4K3 DTNA DROSHA FLYWCH2 FUOM PDK1 MKI67 MKNK2 CCDC88A ALPK3 LARP4 DENND5B MPV17 PSMB10 LRRC8C SCPEP1 STARD10 ZNF431 NDUFAF3 COX8A CMTM3 GABARAPL2 TM2D3 NAA50 QDPR TOR1AIP2 ZNF141 CSF2RA ABHD14B TMEM141 CYP27A1 SOCS3 SMAP2 SFT2D1 PTPN7 LRPAP1 ACOX2 OSM CCDC69 PSMD10 SLC37A2 CD14 FPR1 C2CD3 SERF2 LPCAT1 WTAP SRI EMC1 CLEC11A CENPE CD36 ALDH1B1 TOR1A SHTN1 NOL6 PNN KLHDC10 PDCD6 RABAC1 TTC39B NECAP2 SLC38A1 CIAO3 GREM1 UQCRC1 SEPHS2 RPS5 BMS1 HCAR3 OLR1 CHTF8 S100A8 KCTD11 MXD4 DUSP2 PPARGC1B SHLD2 MPST MAP4K4 OTUD4 KPNB1 GYPC FDX1 C3orf18 SIRPB1 MGAT1 NECTIN2 THEMIS2 DSE MERTK METTL9 NINJ1 MDM4 NME3 HSPH1 HDLBP ERMP1 GNL3L GOLGA4 ZDHHC24 SMIM13 GSAP TXNDC12 CLEC4A MSR1 PSMD12 VIRMA HCK ARRB2 DCTN4 MALSU1 CRABP2 MYO18A BDP1 LSS ABCG2 CCNDBP1 MAMLD1 NUP205 TPRA1 SAP130 FAM20B ATP5MK PDS5B FCGRT DLAT SKP1 CEBPD CCND2 GPX4 MTAP MIA3 TCOF1 SLC23A2 STARD3NL MED9 ARL2 PUF60 PFKFB3 RBBP4 NFKBIB SYNGR2 PLAUR MON2 DYRK2 IGSF8 SLC25A3 WDR43 RCSD1 RIPK2 FAM13A TMEM165 PRKD3 APH1B DDX42 HCAR2 NDP SESN2 ZFTRAF1 TOM1 SMCO4 YIPF3 ST6GALNAC2 TBCB MYO1G DNMT3A GADD45B SLC39A10 ZFR TMED8 RCN2 ARHGAP26 JTB SLC75A1 ALDH16A1 SNN DCXR HEXA POLR1A HLA-B ALMS1 KDM2A STK24 C11orf68 OTUD5 KLHDC8B RPL29 MT2A QPCTL HCST ATAD2 TINF2 ALDH2 TSPAN33 CLEC4E RNF145 RHOU FAM110A CCDC71L TNFRSF4 CARMIL1 SRP72 UBQLN1 HLA-DMA LAGE3 IARS1 ADA DDX21 GAS7 SRGN MCOLN3 SDF2 PDXDC1 AVPI1 AURKAIP1 MCL1 STAT4 ZFP36L1 ORAI3 ACAA1 FYN ZBTB21 NEDD8 FCGR2B NAA15 PHACTR1 CD302 VPS25 PRKDC IMPDH1 EFR3B NEDD9 PRDX3 SLC43A2 TMEM219 CXCR4 HLA-E BTG1 DYNC2I1 MSH2 IST1 AP2S1 PINK1 DHX9 SUDS3 ROCK2 IFNGR1 AHCTF1 KLHDC2 RPP25L SEL1L BNIP3 TIMCC ALDH9A1 CREB3L2 SETD5 SRSF9 ZNF121 DENND1B ZNRF2 HNRNPA0 WDR91 MNMIP1 CCDC71 TSPAN4 ATP7A RPS21 GUF1 UROD TSPO RNF19B ZFP91 DNAJC11 ACTB TMEM140 EIF2S3 HSPA8 XYLB LAPTM4A NUFIP2 ORC2 RRAS TMEM114 PPIF PMP22 CEP350 ETS2 EPRS1 DOCK10 MAN1A2 SSR3 PEBP1 PRCP ING4 SNX33 RPLP2 RASSF2 APMAP FOXM1 PPP4C SLC1A2 TMEM158 RPAP2 MT1E PPP6R3 NICOL1 GK NIBAN1 GADD45A ATP9A SLK CUL5 ZNF426 SLC61A1 SPTBN2 SMPDL3A CEP290 SLC7A1 EIF4G1 PDE4B BLCAP TSC1 N4BP2 MVB12A TRIP11 PIM1 IRF1 CDA HNRNPH1 UBE2I APPL1 MYC ID3 NSD2 VDR GUK1 APOL3 KIF21A ZBTB24 SAMSN1 ZNF589 CCL18 UTP20 TMEM59 MTMR4 TM4SF1 CDC27 FAU SPG21 NDUFAB1 NUP160 SDC2 SUPT6H YPEL5 RNF13 PODXL NDRG1 JOSD2 BASP1 ATP6V0E1 TMEM42 TMEM147 ROMO1 ENTPD7 TM4SF19 PAICS LRRC8B OAZ1 LARS1 TNFSF9 TLR8 TRPC4AP SUMF1 RRBP1 TRAPPC1 CREBL2 CHRNB1 PHTF2 ELOB GNA15 TMEM208 ALOX15B GALNT12 SPINT2 MZT2B NIN NADSYN1 HTATIP2 PIK3IP1 TMEM115 EPB41L1 GPR183 ALOX5 CLIP1 ZNF765 CD40 RIOX1 LRRC28 GPX1 EVC NUDT16L1 AGTRAP MMP19 SORBS1 AMD1 SBNO1 SLC28A3 FIS1 VAMP5 PTPN1 STIP1 ZNF714 NIPAL1 HMGN4 MCOLN2 MRPL57 PCBD1 CASP9 STRIP2 UBE2D2 EXOSC4 SLC20A1 TRPM7 SF3B5 SMC6 TMEM150B PLXDC2 GOLIM4 RNF130 B4GALT5 NBDY KPNA4 ACOT9 UQCRQ CAMSAP1 RPLP1 BRI3 KBTBD8 ETFB DALRD3 NUDT18 NES PLGRKT PPA2 FOSL2 CBX7 CXCL16 DDX6 ZNF562 HLA-A OPN3 ASPH DPM3 CYB561A3 CANX ABCB9 HIVEP3 PNRC1 RNF114 ATRAID F3 ABCG1 PLB1 PRDX5 PLIN3 GCLC FDFT1 PIK3R5 IKZF1 MYO9A PKP4 ZNF100 ATP6V0B DUT LSM4 TRIM69 KIDINS220 OXLD1 UGGT1 NDUFS3 SLTM KCNJ2 STX11 RAB20 NPC2 RPS28 ULK2 CHD9 TBXAS1 HELB RBM3 ADM SEC24A HEBP2 ALKBH7 ELOF1 SLF2 LNPK TASOR PLCL1 BLTP3A EIF3A PLD1 METRNL CLN5 RAB32 DUSP1 BMF SLC67A1 NOA1 TIMM50 EEA1 DMXL1 IFT43 DENND4C NENF NEMP1 RHOBTB2 SMIM29 MIMS2 EREG RAB34 TYROBP FAM13B LGMN CYB5R1 CDK6 NIPSNAP1 CTTNBP2NL SH3GLB1 NAA25 ZDHHC12 CMAS DMAC1 PRRC2C PMM2 SERINC2 COX14 HSPA5 RPS19 RCAN1 BAZ1B TCERG1 PGM5 SIAH2 H2AJ ENDOD1 POLR2L FRRS1 IL10RA U2SURP PIP4P1 TMEM134 COMMD4 LCP1 RPL34 CRYL1 GLRX2 PIM2 CALU YEATS4 UBALD2 IDH3A BCAT1 MYO1E GNPTG EML4 PHACTR2 NCF1 SPATS2 COXFA4L3 GK5 FCGR2A ISCU SRRT CREM IGFBP7 AFAP1L1 C3AR1 FOXRED2 IL15RA CSE1L CAPG GSR AHI1 TLE4 BBS2 FGD5 SURF1 PPFIA1 COX7C SLC66A3 SETX GRINA FERRY3 ROCK1 OAZ2 USP7 TIPE2 PTTG1IP RBM28 DNMT1 TUT1 TUBA1A XPOT SPTY2D1 RANBP2 DYNLT1 RAI14 ABTB1 DRAXIN FPR2 NUP153 HMGCL G0S2 COA7 DST AAK1 ECPAS KLF10 DOP1B RAP1GAP PCYT1A ANO5

Column: elife-55692-fig5-data1.xlsx-Feuil1-ensembl_gene_id; elife-55692-fig5-data1.xlsx-Feuil1-hgnc_symbol
Caption: bacteria and exposed to RIF and PZA, respectively (Figure 5A, Figure 5—figure supplement 1, **Figure 5—source datas 1**)  Differentially expressed genes in hk-MTB stimulated macrophages upon EMB treatment.FDR < 0.05
Genes (7): MAN1A2 PGGT1B CD2AP NUDT16L1 ALDH16A1 LAGE3 ZNF100

Column: elife-55692-fig1-data4.xlsx-Feuil1-ensembl_gene_id
Caption: the genome-wide gene expression profiles of MTB-infected macrophages, as described above. The expression of 1,**4**  Genes whose expression is downregulated in BDQr-MTB-infected macrophages upon BDQ treatment.FDR < 0.05
Genes (966): ATP5F1C AIDA CYRIB FABP5 BRIX1 CENPN SLC39A10 ATP8B4 EML4 TAF2 FUT4 UBQLN1 ARHGAP10 DLAT ASPM POLA1 APBB1IP GPBP1 HSPH1 AGPAT5 P3H2 TENT5A DNAJC13 ERAP2 SRBD1 MNDA RBPJ CAB39L GPD1L BDP1 NDUFB5 IARS2 PPAT ASAP1 IKBIP MTIF2 MRS2 PRKCB CCDC6 IREB2 PI4K2B CCNA2 OCSTAMP CENPK TRMT13 ABHD10 TERF2IP ERP44 ARMC8 SMIM14 LMO2 ALDH1A2 ARAP2 SEC63 CTNNAL1 DDX60 NMD3 KIF5B PAIP1 PPM1B MSR1 NMI NOP58 SUB1 ATP6AP2 AIMP1 EIF4G2 MRPS9 LRRC8B SAMD9L CD109 CYCS FABP4 RASA1 ABCB10 UBA5 GXYLT1 TIMCC SCFD1 MRPL42 EFCAB14 ALCAM SLK RBM43 SEH1L ETNK1 PPP1CC NT5C3A NCOA7 BRCA2 KBTBD8 ZNF644 CHD9 RGCC IL1R2 CKS2 FUBP1 QSER1 PITPNB MIOS KLHL8 TWF1 GFM2 ACTR2 RIGI ATAD2 HIRA SPOPL RTN4 RALB KPNA1 MAF PDIA3 CMTM6 BRCA1 PSMD6 RASGRP3 SYNJ1 FGD4 AQP9 SORT1 COX5A MTF2 SASS6 NRDC MBNL1 GABPB1 HIGD1A CYP1B1 ZDHHC6 TPM3 FFAR4 CPOX MICU2 CALCOCO2 RNF149 F5 PPA1 PSMA3 CCSAP ORC2 NDUFS1 SLC28A3 CDC27 BRIP1 CDCA2 ACER3 YWHAG CA2 BLTP3B ID2 ZHX1 GCLC RSL1D1 CANX IBTK TNPO1 CMC2 CAMK2D FOS PPP2R5C SP110 DOCK10 SORBS1 LMBRD2 EVI2B ARFGEF1 TMPO OLA1 HNRNPU ROCK2 TPM4 DEPDC7 EXOC6 HNRNPD RBBP6 HEATR1 HSP90AA1 THAP12 BZW1 AP1G1 RPL21 CDS1 PPP2CA DYRK2 CLEC5A MIMS1 TIMM17A FN1 PLA2G4A CD180 DECR1 DSTN SRSF1 TRIB1 MLKL LBR HYCC1 NSA2 DR1 TBC1D1 ABHD2 ITCH MTPN PLS1 FYTTD1 ZNRF2 FAM135A ZNF804A NR4A3 ZBTB43 JARID2 YWHAQ MAT2B MAD2L1 ZNF367 SELENOT MYO1B PODXL TNFSF14 RANBP2 TOMM70 KCTD9 GLIPR1 RAB11A HDAC2 DDIAS DUSP6 ARHGAP11A LMAN1 GNG5 ETF1 MMP7 BOLA3 RNF128 BMAL1 KDM7A PNPT1 CCR1 SFPQ ROCK1 UAP1 TBL2 RTCA WAPL SLC25A3 RAI14 PRELID3B LMBR1 ACTG1 CD164 ADAM17 PAPOLA CLTC RTN1 FEM1B DPYD CNOT8 SAMD9 TASOR RAB31 TNFRSF11A ERAP1 TMED2 CAB39 TRMT1L NRIP1 CAPZA1 HSPA1A HRH1 SLC16A1 NOC3L UQCRB UBE2K FKBP5 ST3GAL5 IFI44 HSPD1 UTP20 MITF CCNL1 DENND1B PPP2R2A FKBP14 CSTF3 GDI2 TOP1 KNTC1 GIMAP4 ST8SIA4 CAND1 CCNT1 HNRNPA2B1 PTP4A1 DDX21 WEE1 AFAP1L1 LARP7 POLR2B SOS1 IPO7 DOCK5 GBP1 KIF18A EXO1 CUL5 FASTKD1 PDHB PMAIP1 CDC73 UBASH3B FASTKD2 GPR82 EIF5B TRIM5 EIF4E CCT2 YWHAH HERC6 IPO5 SSR3 YME1L1 TTC39B FKBP1A BCCIP LYPLA1 C6orf62 ITGB1BP1 ATP1B1 DTX3L PTPRO SDC2 RICTOR GTF3C6 PPP3R1 RADX TMEM117 NCAPG KIF20B MAPRE1 MTCH2 ZC3HAV1 ATAD5 SERBP1 ANTXR2 MRPL39 PIGN SLC30A9 SUCNR1 ESF1 FBXO38 PPARGC1B CKAP2 IDH3A ABCE1 ATF3 GBP2 ZNF41 FGL2 MMD CDK17 TACSTD2 SH3GLB1 SRP72 CD1E GTF3A EIF2A EXOSC9 SMC2 ATP13A3 CAMSAP2 SLFN11 PTCD3 LPAR6 NETO2 SPOCD1 ACTL6A EIF2S1 STAT1 VDAC1 RPS13 GNAI3 SNX13 CCT6A PHLDA1 TOB1 MORF4L2 PSMA4 HPRT1 SELENOI ZNF107 KLF10 SLC30A1 UBP1 PIK3CB USP15 SSR1 PTPRC DNAJB11 NEDD1 COPB2 NDC80 ITGA6 GMPS MBD4 KAT2B FAM13B CALM2 RCBTB2 NEMP1 AMMECR1 RBAK ACTR3 FBXO11 SYNCRIP TSC22D1 SKAP2 JMJD1C SLC35F5 PREP RNF19A HSPA5 CXCL10 DUSP5 TMEM87B CCND1 METAP1 MMGT1 H3-3B GTF2E2 ACP3 DCSTAMP SMIM15 COPB1 MAPK6 PHF11 TAB2 OPA1 UBE3A CASP8AP2 INTS10 DEK RASL11B MRPL19 ATP5MC3 CBLB SRP9 C1orf21 PSMC6 DARS2 SNAPC3 LRRC75A MGST1 RBMS1 CD36 C1GALT1 TLN2 CPSF3 MAN1A1 GPC4 MTMR6 ERI1 ZC3H15 NPTN RECQL POMP PICALM TXNDC9 PIP4K2A PPFIBP1 IARS1 ADAM10 NAP1L1 CSE1L WDHD1 PPP4R3A IFIT1 MPC2 NUDT4 CDK1 SP140L USP8 ACADM NAA15 CUL2 MRPS35 DSE PEX19 SPRED1 TMEM43 RINT1 NDUFA6 SLC20A1 INIP GDAP1 STX12 UFM1 TIMP3 NDUFAF6 TCP1 NIFK PTPN12 TCERG1 SRSF2 ABCB7 SNX5 RBBP7 CCNB1 AKAP5 ERMP1 STRAP RAB14 CASS4 KCNJ2 HSPA4 CYSLTR1 EIF3J DYNLT5 SEL1L UQCRFS1 SLC38A2 RPAP3 SEC23A ATP2B4 MEF2A SNX6 ZUP1 RBBP4 FBXO45 NAA16 IKZF2 LRPPRC IFIH1 ATP5PF TET2 BAZ1A ZBTB21 CRYBG1 MTDH USP16 CACYBP INTS8 AFTPH HNRNPLL OTUD4 RIF1 SPRY2 TENT4B GEM KNL1 NDUFAB1 PGM2 KCNJ1 PCM1 CERS6 TMED7 CAPZA2 CYP19A1 SLA MYO1E NEXN FAM13A THEM4 TM9SF2 NDUFAF4 KIF21A SPATS2L JKAMP RPF2 OSBPL11 NAA50 CCDC71L ATXN10 MYCBP ENTPD1 LRRC8C LPCAT2 GPAT3 SLC8A1 TBC1D4 DHRS9 LPL NUP88 STARD4 TMEM123 HSPA9 IMPA1 ITGB1 YWHAE CCT4 POLQ POGLUT3 HSP90B1 PSMD12 MPHOSPH10 PTGES3 HMGB1 MASTL SUCLA2 STIM2 MAP4K3 ZCCHC2 IFIT5 DHX29 GALNT12 CCP110 PRIM1 ASPH VAV3 UBR7 RPL22L1 TNFRSF21 NDUFA12 FHL1 PRKAA1 TLR1 MSH2 NRIP3 EIF3M SMARCA5 USP25 RCAN1 HNRNPR FNTA NIPA2 NLK CHST15 IL1RN HPGD DLD DCUN1D5 IRF2BPL ZNF93 HIBCH SMC4 DAAM1 LRRC8D SLTM DHX9 GLRX3 LDHA SPATA13 CALM1 GFM1 FKBP3 LTV1 ARCN1 DDX6 ATG3 DENND4C PPIP5K2 PPP2R3A MIX23 TNFSF10 WDR3 TLR4 MSH6 CCSER2 SRP54 ME1 CDC123 WSB1 RSBN1L MTREX LRP12 PAQR5 TIPARP TMED5 SCLT1 CLEC2B NREP TM2D2 KCTD12 LARS1 SLC1A4 GSPT1 AP4E1 S100A10 KPNA4 HECA UBE2N RIN2 ZNF638 ENC1 DOCK8 ACVR2A XRN1 RBMX PRKACB SEPTIN7 MFN1 GLS ARIH1 FAM111B DPY19L1 EPS8 NCEH1 HAT1 PITPNC1 PPA2 ENDOD1 NUCKS1 FARSB SCYL2 PTEN MYL12B AK2 STEAP1 SWT1 MYOF GPR34 PHACTR2 PAK2 MYC DBR1 CDK14 TAF1D FLRT2 ASCC3 ATP7A GNL3 XPO1 IQGAP2 IL1RAP PTPN11 C1orf54 PPP3CB GDAP2 NCAPH DDX60L CMTM4 MAML2 TLR3 PTPRE C1GALT1C1 OGFOD1 YWHAZ HOMER1 PGGT1B FLT1 HEATR3 ATL1 AMD1 ABRACL ACTR10 CLIC4 DDO ADAM12 DKK2 RGS20 ADAM9 SSB HNRNPA3 LDHB CMPK1 CD84 TENT2 SLC4A7 TXNIP UHMK1 DDX10 UGGT1 MRPL47 RASGEF1B ELOC AHCYL1 STARD7 NUP160 RAPH1 TMED10 SNRPF TOP2A CCT8 CCDC88A NES PPP1R15B TRMT10C DENND5B TASL KLF9 RAB1A ABCA6 C5 EIF2AK2 NCBP1 PLXDC2 SLC25A30 PRKCA LIPA VDAC2 TUBGCP5 KIF2A PIGX FUCA2 SNRK SCARB2 ENTPD7 SEC24A NDC1 CDC50A ZNF706 PDS5B FH UBE2G1 DDX1 TRIP12 WDR36 ARHGEF3 ANAPC1 PARP14 AP3B1 PARM1 NUP205 PARP9 BAZ2B ADO PPP6R3 CASP8 TRAM1 UBE2D3 ZNF697 F3 MIER3 DHX15 SLC25A46 VPS45 SHCBP1 UBR3 ANO6 PIKFYVE LRRC59 PAICS DHX57 SNX4 TOMM20 GPR180 REEP3 ADK FILIP1L ATP5PB FAM120A RPF1 NOL11 ZFP36L2 EMB EMP1 COL22A1 DDX3X UBE3C SERTAD2 SH2B3 MESD PAFAH1B2 GUF1 COX7B CEP170 USO1 LONRF1 CIAO2A EGR2 CSDE1 VWA8 ABCG2 RARS1 MRPL1 CRYBG3 HDAC9 PTPN22 PCNA PMM2 CCDC47 NUMB UCHL5 RAP1A CD200R1 ALG6 URI1 ACTB RAP1GDS1 SET NRP1 LHFPL2 USP7 C3orf38 PLEK EIF5 KIF11 MCUR1 PHACTR4 TAOK3 IKZF1 IFIT3 UTP18 APOL6 GCNT1 CCND2 PHTF2 ZNF146 PDE3B LMNB1 BLZF1 U2SURP GPR65 SCIMP PRPF40A LRRC28 RABGAP1L MRPL15 HBS1L LCP1 PSMD1 PPP6C DOP1B LIMA1 ATR SAMHD1 PPM1E RGS18 PSME4 TAF13 CHORDC1 VKORC1L1 NAA25 REST RRM2 RMND1 SHTN1 HMMR CXXC5 METAP2 DYNLL1 MAGT1 CRLS1 GREM1 MRPL3 MAN2A1 LGALS3 SLC39A8 GTF2I ATP5MK KPNA2 LYST MRPS30 ACSL4 BARD1 GOLT1B JAK2 RPS6KA3 UTP6 MCU MYL12A PLAA SCG5 BPNT2 IFIT2 ARHGAP18 SCAF11 PRKDC TIGAR TMX1 NDUFB6 HSPE1 EFR3A ME2 ITPRID2 SETX

Column: elife-55692-fig1-data4.xlsx-Feuil1-hgnc_symbol
Genes (972): CLEC2B SPOPL TAF1D AFTPH ATP2B4 UAP1 SEC63 MTREX CUL2 ATP5PF ACTR10 FYTTD1 PRKACB KDM7A PTPN12 CCDC88A NUCKS1 MPC2 ABCG2 TENT2 ENC1 ELOC MT-CYB UBE2N NUDT4 FUBP1 HDAC9 TMEM43 ZC3HAV1 HERC6 BMAL1 FAM111B PSMD6 MYL12B NEDD1 MLKL PPP3R1 DDX3X OCSTAMP SCFD1 MMD IL1RN PICALM TMED2 EIF5B LRPPRC GLRX3 ARHGAP11A EIF3J ASAP1 TCP1 ENTPD1 METAP2 IARS1 PLS1 ARMC8 ACTL6A ARIH1 EXOC6 HSP90B1 SAMD9 CAND1 CCDC71L CCNL1 HIRA RPF1 ZCCHC2 MTPN APOL6 RSBN1L ZHX1 YWHAG RGCC SASS6 GTF3A RBBP4 EIF4G2 PPP2R5C RBMX DNAJB11 FEM1B ANTXR2 THAP12 GTF2E2 FH LPAR6 ACTG1 TOMM20 HIBCH EML4 ZNRF2 PPP6C PARM1 KNTC1 ATP5MK AMD1 MAPRE1 MAPK6 PSMD12 PITPNC1 ATP5F1C AQP9 MTMR6 COX7B NEXN UQCRFS1 ARFGEF1 TNPO1 HPRT1 STEAP1 DYNLL1 CSTF3 ZFP36L2 CDK17 C5 CCNB1 MIMS1 IKZF2 RNF128 ARHGEF3 CBLB PPFIBP1 RBBP7 LDHA SOS1 SMIM15 MYC PAPOLA MAT2B SNX5 NAA15 COPB2 NUMB PRKCA SLTM ZNF804A YWHAH MSH2 ACER3 LIPA SSR1 TRAM1 RPL22L1 CMTM6 MRPL39 UBE2D3 CALM2 FKBP5 ATL1 LPCAT2 CCT2 HSPE1 DDX1 F5 HYCC1 DNAJC13 TLN2 LMAN1 ARAP2 CRYBG3 ZBTB21 UTP18 ABCE1 KPNA4 OTUD4 NUP205 KCNJ1 VDAC1 USP16 UBE2G1 SPATA13 SLK TAOK3 MICU2 CKS2 PCM1 PPP2R2A TACSTD2 MRPL19 NDUFB6 SYNCRIP FKBP3 DTX3L EIF2AK2 USP25 CCND2 GDAP2 MT-ND6 UBE3A ITPRID2 MMGT1 RASA1 WDR36 RARS1 SPRY2 DENND1B SLC30A1 STX12 BLTP3B LTV1 EIF4E NRIP3 SRP72 SERTAD2 FLT1 PARP9 TTC39B ATP13A3 SLC39A8 FBXO38 FGD4 LMO2 QSER1 TMX1 TENT5A NDUFA6 NCAPH JKAMP DLAT RPAP3 POLQ RCBTB2 ORC2 SNX6 BRCA1 CD36 IREB2 IFIT1 GXYLT1 IARS2 CALM1 RANBP2 OSBPL11 RCAN1 ZNF367 SLA FKBP14 FAM13B KIF20B CMC2 KNL1 ACTB KCTD9 EXO1 AGPAT5 SUB1 GOLT1B EIF2A CCT6A CA2 ERAP1 DLD MRPL1 PAK2 CD84 TRIP12 ATP8B4 RIN2 CLIC4 POLA1 TNFSF14 PPP2CA HSPA9 CUL5 HSPH1 ATF3 ZNF41 AFAP1L1 MSH6 FASTKD2 CYSLTR1 ACSL4 SP110 PAIP1 TPM3 TCERG1 MSR1 CPOX HAT1 TRMT10C GNL3 DEK FBXO45 HSPD1 GSPT1 ABCB7 ZNF107 KIF21A ROCK1 MRPL3 PPP3CB PGM2 NIPA2 DPY19L1 AP4E1 USP15 IDH3A INTS10 TLR3 NDC80 SLC1A4 MCU RNF149 KBTBD8 SNX4 CTNNAL1 SERBP1 NDC1 COX5A CYP1B1 HNRNPLL SLC4A7 IFIT5 NMI MESD YWHAE RSL1D1 MYCBP RRM2 CSDE1 TWF1 ETNK1 CSE1L UGGT1 POGLUT3 FUT4 SLC30A9 GTF2I ABRACL CNOT8 SET HSP90AA1 ARHGAP18 STARD4 CCNT1 SLC38A2 NAA16 CAB39 XPO1 ASPH ZUP1 WAPL SDC2 ESF1 BLZF1 SUCLA2 CENPK TNFSF10 ATR VPS45 GFM2 GEM UBE3C HDAC2 PRELID3B GFM1 RASL11B UBR7 SLC16A1 SLC20A1 CD200R1 OGFOD1 CD164 FARSB ATXN10 NDUFAB1 CYCS PDS5B ADAM9 MAML2 P3H2 LIMA1 PPP4R3A DDX6 USO1 OPA1 ST8SIA4 CERS6 IFIT3 LDHB LBR TASOR FLRT2 TIPARP ABHD2 MT-ND4 CRLS1 GIMAP4 LMBR1 EIF2S1 RAB14 TMPO FASTKD1 DSE PDIA3 PDE3B UBE2K SORT1 FKBP1A DOP1B PSMC6 SLC39A10 CCT4 MTIF2 PRIM1 NCBP1 BRIP1 ITCH RIGI SMC2 FABP5 PPP1R15B ZC3H15 SRBD1 ZNF644 CALCOCO2 INIP PTCD3 SPOCD1 ATAD5 SH2B3 ABHD10 HRH1 SHTN1 MMP7 SMC4 UCHL5 WEE1 SCARB2 ANAPC1 NOL11 TNFRSF11A EVI2B NLK IFI44 SEH1L SNAPC3 DDX60L PHF11 NAP1L1 RPS6KA3 THEM4 FGL2 BCCIP RECQL MYO1B PPA1 TBC1D4 DEPDC7 SMARCA5 IMPA1 ASPM ATG3 SCIMP VDAC2 KAT2B BRIX1 PTPRC CCSER2 ADK SRSF1 NAA50 KLHL8 MBNL1 GPBP1 FAM135A ACVR2A PTGES3 ITGA6 CCP110 ENDOD1 LGALS3 NEMP1 DBR1 PAICS PAFAH1B2 CDC27 ATP6AP2 MAD2L1 AMMECR1 ENTPD7 CDC123 YWHAZ GPR34 RNF19A SHCBP1 TIGAR TBC1D1 H3-3B BZW1 MT-ND5 DARS2 RGS18 KLF10 FAM120A PHTF2 PHACTR2 KIF5B RBM43 DENND5B SPRED1 ANO6 ATP5PB SCYL2 POMP SWT1 GPR82 LPL CD1E CCSAP UBA5 FN1 COL22A1 CCT8 NDUFA12 GNG5 NCAPG PLAA AHCYL1 MIER3 NREP RTN4 MTCH2 GREM1 HNRNPD RALB NCEH1 AIMP1 DDIAS BDP1 LRRC8B EMP1 NES ALG6 C1GALT1C1 DDX21 IBTK TERF2IP TMEM117 MT-ATP6 ATP1B1 DDX60 REEP3 IPO7 GLS DECR1 PMAIP1 ZNF706 NRDC RAB31 PPM1B HSPA4 SLC8A1 MAF NMD3 RABGAP1L DPYD ERAP2 SORBS1 PSMD1 MTF2 PITPNB GTF3C6 AP3B1 CLEC5A AIDA C3orf38 INTS8 SELENOT AK2 HEATR3 PTEN HSPA5 PRKAA1 HECA STIM2 CKAP2 PSMA3 PDHB NPTN ARHGAP10 CIAO2A NR4A3 PPARGC1B GDI2 FBXO11 HPGD IRF2BPL PIP4K2A TASL MRPS30 IFIT2 GDAP1 MCUR1 C1orf21 TIMCC CAB39L PNPT1 C1orf54 NUP88 TOB1 LARP7 NDUFS1 CXCL10 CDCA2 RASGEF1B NCOA7 MIOS TMED5 BAZ1A SLC35F5 GCNT1 MAGT1 DKK2 DHX9 MRPL47 USP7 TMED10 TOMM70 DOCK5 CD109 ME2 WDHD1 WSB1 ASCC3 LMBRD2 CAPZA2 PREP KPNA2 EMB TIMP3 TRIM5 CLTC STAT1 MT-ND2 TET2 GPAT3 KPNA1 TIMM17A BARD1 AP1G1 GPR180 U2SURP RMND1 FILIP1L NETO2 FNTA SLC25A30 ACADM TBL2 ERI1 F3 MEF2A NDUFB5 GBP2 HNRNPA3 SCLT1 SCAF11 CRYBG1 JAK2 CANX SNRPF ZDHHC6 IL1RAP MRPL15 ALDH1A2 GALNT12 BPNT2 GBP1 RAP1GDS1 AKAP5 MRPS35 FOS DUSP5 UTP20 OLA1 SKAP2 SELENOI MNDA LARS1 ADAM12 URI1 PEX19 USP8 DHX29 EPS8 SMIM14 RAPH1 IQGAP2 PSME4 UBR3 SH3GLB1 ADAM10 WDR3 TUBGCP5 PPM1E C6orf62 HEATR1 HSPA1A KCTD12 ALCAM LONRF1 TXNIP RADX EXOSC9 IL1R2 ZNF638 RTCA ADAM17 METAP1 CXXC5 TMED7 SNX13 CMTM4 VWA8 SNRK CHST15 ME1 NIFK DCUN1D5 DYNLT5 SSR3 TPM4 MYO1E RASGRP3 LRRC28 RPL21 DUSP6 TRMT13 CCDC47 RPS13 GCLC HOMER1 DOCK8 ACTR2 RAI14 ITGB1BP1 RICTOR POLR2B MBD4 BAZ2B PIGN ST3GAL5 ZNF93 PTPN22 TMEM123 ACTR3 CASS4 CAMK2D SRP9 GLIPR1 UQCRB S100A10 TM2D2 SUCNR1 CDK1 GPD1L MIX23 CMPK1 PIKFYVE SAMHD1 ERP44 COPB1 KIF2A MAN2A1 NDUFAF4 ACP3 CD180 MYOF KLF9 PSMA4 SEC23A NRIP1 CDK14 MAP4K3 PRKCB XRN1 HNRNPR SLFN11 PPP6R3 TM9SF2 UBP1 EFR3A IFIH1 LYST ID2 PIGX SCG5 TAB2 LHFPL2 FUCA2 RGS20 JARID2 TOP1 NOC3L ATP5MC3 ABCB10 RBMS1 MRPL42 PTPRO IPO5 PARP14 CCDC6 LRP12 NDUFAF6 HMMR UTP6 TMEM87B UBASH3B TRIB1 GNAI3 SRP54 CHORDC1 GABPB1 FAM13A PI4K2B SLC25A3 PLEK SEC24A RIF1 FABP4 HBS1L PTP4A1 ARCN1 ATAD2 TLR4 NT5C3A C1GALT1 YME1L1 MPHOSPH10 APBB1IP CDC73 LRRC59 SLC28A3 PRPF40A MRPS9 TNFRSF21 PTPRE CAMSAP2 TSC22D1 FFAR4 LYPLA1 CCNA2 DDX10 RINT1 DENND4C GPR65 GUF1 LRRC8C MTDH CYP19A1 ITGB1 MFN1 PAQR5 SLC25A46 NSA2 EIF5 HNRNPU CPSF3 ERMP1 CACYBP PPP1CC PHLDA1 EIF3M DHX57 NUP160 GMPS CCR1 PLA2G4A DYRK2 CASP8AP2 ZBTB43 EGR2 PPAT PRKDC GPC4 CDS1 RBAK NOP58 HIGD1A TXNDC9 BRCA2 TLR1 RAP1A SP140L PLXDC2 PODXL DHX15 HNRNPA2B1 UBQLN1 DAAM1 NAA25 CYRIB RTN1 REST TAF2 BOLA3 LRRC8D TAF13 SEL1L TRMT1L VAV3 PTPN11 LMNB1 YWHAQ PIK3CB DDO PCNA RBPJ UFM1 TENT4B ZNF697 UHMK1 CEP170 TOP2A SETX RPF2 MGST1 ABCA6 DHRS9 RAB1A MYL12A SYNJ1 ETF1 MAN1A1 CHD9 DOCK10 STARD7 RAB11A CASP8 PPA2 ATP7A CCND1 STRAP CENPN CDC50A DCSTAMP MRS2 VKORC1L1 ADO SSB IKBIP CAPZA1 PGGT1B MASTL SPATS2L PPIP5K2 FHL1 KIF11 PPP2R3A MITF ZNF146 DSTN PHACTR4 SAMD9L LRRC75A DR1 ROCK2 RBBP6 PMM2 KCNJ2 IKZF1 SRSF2 SFPQ KIF18A EFCAB14 NRP1 HMGB1 MT-ATP8 LCP1 MORF4L2 JMJD1C

Column: elife-55692-fig1-data3.xlsx-Feuil1-ensembl_gene_id
Caption: The expression of 1,495 genes was affected by BDQ (FDR < 0.05, Figure 1A, **Figure 1—source datas 3**)  Genes whose expression is upregulated in BDQr-MTB-infected macrophages upon BDQ treatment.FDR < 0.05
Genes (489): CD59 ENOSF1 ESYT1 PNPLA6 VAV1 PIM2 ACTN4 CD37 ZNF76 ITPR1 ABCD4 SCD FXYD5 CES1 CYBC1 EPHX1 SLC15A3 RPL32 AKR1A1 TBC1D2 RALGDS PLTP SLC2A5 LSM10 RILPL2 CTSA STK40 LILRB4 DUSP10 WDTC1 SIDT2 RPS6KA2 SF3A1 RPL41 ASB6 SLC29A3 GRINA SLC25A6 GGA1 USP21 SLC1A5 AARS1 SLC35B2 KDM5B SLCO2B1 PPIF AIFM2 IRF8 TBC1D13 NPL TCF25 MARCHF8 PLIN2 SPINT2 GLB1L ADCY3 SLC43A2 PGPEP1 SREBF2 IL3RA FPR1 ALDOA DHCR24 EIF2D MMP9 C3orf18 GAB2 CMBL AKR1B1 STAT5A PSEN2 P2RX4 KCNJ5 ERGIC3 ADTRP CDK4 HLA-A APOE PHF1 ATF6B EDF1 GSK3A TGIF1 GPX4 KCTD7 JOSD1 CDA DBI KLHL21 ULK2 SERF2 FERMT3 WDR6 SGPP2 SNX8 RPS9 DEF8 PKD2 BHLHE40 FBRS SUSD6 NDRG1 SLC38A12 CYB5A HTRA4 FTH1 C19orf38 EPB41 PIK3R5 COLEC12 ABHD4 KDELR1 ASB1 TOR3A PSMB7 CPSF7 MAST2 HS3ST2 KLHL6 APMAP TP53INP2 NCOA4 GPR85 C1QB CTNNBL1 ACAA1 CD2BP2 GGA2 DCTN1 BRI3 OAZ2 SULT1C2 ZNF316 ZDHHC7 SLC38A7 HLA-DRB5 ANGEL1 DDOST SYK OAZ1 SQSTM1 ZFYVE26 C3 ERG28 CCDC9B IRAK3 LRPAP1 SLC29A1 PIK3IP1 CLN8 NCS1 CLEC12A MFSD12 NFKB2 EEF1A1 SLAMF8 KMT2D PIM1 FAH USP36 CTSK BAX ABCC5 SIGLEC15 PLEKHM1 SRC CDS2 AP5B1 SLC18B1 THOC5 NCF4 YIPF3 ATP6AP1 RAB9A PPARA PPFIBP2 ADH5 WIPI1 SLC2A3 GRAMD1A PTPMT1 NFAM1 GNAI2 GLB1 HLA-DQB1 CAMKK2 TXLNA GPAT4 SLC61A1 SCAMP2 AP2M1 WLS BMF COX4I1 TRMT112 ACSS2 LY6E HES2 FLOT2 RAB20 AGAP3 MPP7 RAB11FIP1 APEH HERPUD1 IGF2R PIGS MNMIP1 SIRPA CCDC93 HLA-DPB1 VMA22 SAP130 LDLR KLHDC8B C1QA TMEM138 PLAU MAN2A2 P2RX7 NFE2L1 PLD3 GPSM3 GBA1 ADIPOR1 HLA-E MAP7D1 REPIN1 SLC46A3 KIAA0513 SLC9A1 SLC50A1 PAQR8 DDHD1 GAS7 SEPHS2 LGMN TLR5 ATF4 TM9SF4 CAMK1D TMEM214 AHNAK2 APBA1 CSF2RA TDRD9 FLCN RNH1 SLC35F6 PNMA1 FKBP15 PEBP1 MPP1 GJB2 LSS SCARB1 PPRC1 NPC1 PNKD CYP27A1 UROD VNN1 IFFO1 PADI2 CCRL2 INPP5K GSTP1 ARL11 MGAT4B TUBGCP2 MANBA ZBTB4 APH1B PHYKPL CDIPT RPUSD3 NUCB1 PPP2R1A MTCH1 ATXN7L3 NADSYN1 TRAPPC2L MICAL1 MYO18A TRPM2 POR JAML GTPBP1 SNCA SYS1 SLC9A9 CANT1 SH3PXD2B ALOX15B ACSF2 EMP3 CAPN1 RAB1B WDR91 SPATA12 CR1 MTHFR U2AF2 ELOVL6 HLA-DMB RING1 NQO2 DHCR7 BRD8 ITGB2 AMFR PDCD1LG2 VWA5A DOK3 PLD1 TSPAN14 RAB42 FCMR ANXA6 TUFM PISD CEP250 PRPF6 CD48 SLC6A16 HLA-DRB1 GNAS PMP22 ATP6V0B CST3 KLHL36 MRPL14 FADS1 CD99 TALDO1 PLEKHM2 GNPDA1 UBA1 FTL ARFGAP2 PSMD4 AP1M1 TK2 TMEM86A HLA-C CHMP2A PRAM1 KIF16B IGFBP4 LIMK1 PSMB4 IL1R1 DYRK4 PTK2B EZH1 CCDC69 UAP1L1 ATP6V0A1 BCL11A SLC37A4 TEF ZNF318 ARAP1 TPRG1L ATP5MC2 PLXNB2 CTDSP2 CYC1 AKT2 RASSF4 TKT FUCA1 ITGAX PREX1 STARD9 GRN RPL8 PER3 ZNF385A PLPP3 CYB561A3 PKD1L1 ZDHHC3 ARHGEF11 ING4 MMP14 CNTROB ACIN1 NEU1 TBXAS1 CLMN EPAS1 ARRB1 PKD2L1 HPS4 HPS1 TTLL4 RPL11 PLD2 PHACTR1 STEAP3 CLU ZMIZ2 PIP4P1 MAF1 SLC47A1 HCK AMZ1 PCK2 TMEM273 ALDH3B1 GK IMPDH1 KCNMA1 HLA-B SNN H1-0 SIRPB2 TAFA4 VAC14 SDC4 LDB1 SYVN1 LITAF HIVEP1 MGAT1 DNAAF9 PGD RPL37A RAB32 DPEP2 CYB5R1 MRPL49 PDAP1 FHIP1B TNFAIP2 DCAF7 BASP1 NECAP2 CBX6 DNASE2 UCK1 USP13 MCRS1 ABHD6 GM2A SLC25A26 CD40 LGALS3BP DHRS4 GSDME TFEB BAG6 SERINC5 VNN2 AKT1 ARPIN LGALS9 TTYH2 PIP4K2B LILRB3 KCNE3 KLHL12 PLXND1 CD300LF SDF4 CCDC149 SYNE1 VPS53 TMEM140 CXCR4 RPS29 RANBP10 RPL18 ADGRE3 VAT1 PRXL2B INPPL1 TOM1L2 FAM50A DHRS7B SLC11A1 AAAS RETREG2 ZSWIM8 SYNGR2 ZNF589 GPNMB SVIL
